Paper: PMC8059806 (part 51 of 52)
Gene lists read by software from the paper's tables and supplementary files (Rummagene). Names were converted to human gene symbols, whatever the organism studied; row order is not kept.

Column: pone.0249406.s001.xlsx-6526-Unnamed_1
Genes (2000): AACS, ABAT, ABCA13, ABCA4, ABCA6, ABCB8, ABCD3, ABCG4, ABCG8, ABHD14B, ABHD17C, ABHD6, ABI2, ABI3, ABITRAM, ABR, ABT1, ACAA1, ACAD9, ACBD4, ACBD7, ACD, ACE2, ACLY, ACOT11, ACOT13, ACP3, ACSM3, ACSS1, ACSS3, ACTB, ACTL6B, ACTL7A, ACTL7B, ACTR1A, ACTR2, ACVR1, ADAM19, ADAM23, ADAMTS15, ADAP2, ADAR, ADAT1, ADCY6, ADCY7, ADCYAP1R1, ADGRB1, ADGRD1, ADGRL2, ADGRL3, ADI1, ADIPOQ, ADIPOR2, ADORA2B, ADPGK, AEBP1, AFAP1L2, AGER, AGPAT1, AGPAT5, AGT, AGTRAP, AHCY, AHCYL2, AHSA1, AK1, AK3, AK4, AKAP10, AKAP8, AKIRIN1, AKT1S1, ALDH1L2, ALDH4A1, ALDH9A1, ALG2, ALKBH1, ALKBH2, ALKBH6, ALPK1, AMIGO1, ANAPC13, ANGEL2, ANGPTL4, ANGPTL8, ANK2, ANK3, ANKH, ANKLE2, ANKRD1, ANKRD17, ANKRD40, ANKRD49, ANKRD54, ANKRD6, ANTXR2, ANXA8, AOAH, AOC3, AP2M1, AP3S2, APBA2, APH1A, APOA5, APOL3, APOLD1, APRT, AQP1, AQP3, AQP4, AQP5, ARF5, ARFGAP3, ARFRP1, ARG2, ARHGAP1, ARHGAP10, ARHGAP17, ARHGAP25, ARHGAP30, ARHGAP35, ARHGAP36, ARHGAP4, ARHGDIA, ARHGEF11, ARHGEF2, ARHGEF25, ARHGEF4, ARHGEF6, ARPC5L, ARRB1, ARRDC2, ART1, ASAH1, ASB3, ASB6, ASB8, ASPA, ASPH, ATAD1, ATAT1, ATF3, ATG13, ATG14, ATP11A, ATP1B4, ATP2A3, ATP6AP2, ATP6V0A2, ATP6V0D2, ATP6V1C1, ATP6V1D, ATP8B2, ATP8B3, ATXN2L, ATXN7L3, ATXN7L3B, AURKA, AURKB, AVPI1, AXL, B3GALT4, B3GAT3, B3GNT3, B3GNT5, B4GALT5, B4GALT7, B9D1, B9D2, BACE1, BAG2, BAHCC1, BAHD1, BAIAP2, BANF2, BATF2, BAZ2A, BBOF1, BBOX1, BBS4, BCAR3, BCAS4, BCCIP, BCL2L1, BCL2L2, BEND6, BET1L, BHLHE40, BHLHE41, BHMT, BICD1, BIRC5, BLCAP, BLOC1S6, BLVRA, BOLA1, BORCS5, BPI, BRI3, BRMS1, BRPF1, BSG, BTBD6, BTD, C1QTNF1, C1QTNF6, C1orf216, C2CD5, C3AR1, CA5B, CABYR, CACNB3, CACNG3, CALCRL, CALD1, CALR3, CAMK1D, CAMK2N1, CAMKV, CAMSAP1, CANX, CAPN11, CAPN15, CAPN3, CAPZA1, CARD11, CARD6, CARF, CARMIL1, CARNS1, CASC3, CASKIN2, CASQ2, CASR, CAVIN1, CBR4, CBX5, CBX6, CCDC102A, CCDC117, CCDC120, CCDC137, CCDC149, CCDC3, CCDC69, CCDC77, CCDC85C, CCDC88B, CCDC88C, CCDC92, CCDC97, CCDC9B, CCKBR, CCL1, CCL22, CCL24, CCL5, CCND3, CCP110, CCR7, CCS, CCSAP, CD14, CD1A, CD247, CD300LG, CD33, CD3D, CD5, CD52, CD69, CD7, CD82, CD8A, CD8B, CDA, CDC23, CDC25A, CDC25B, CDC42BPB, CDC42BPG, CDC42SE2, CDC45, CDC5L, CDCA7L, CDIPT, CDK11B, CDK16, CDK18, CDKAL1, CDKL2, CDKN2AIP, CDNF, CDON, CDPF1, CDS2, CDT1, CEACAM1, CEL, CELA2A, CELF3, CELF4, CEND1, CENPI, CEP250, CERS2, CERS3, CETN2, CFAP73, CFAP91, CHADL, CHD2, CHGA, CHKB, CHMP1A, CHMP3, CHMP6, CHMP7, CHP2, CHRNA1, CHST1, CHST10, CHST2, CHST7, CHTF8, CIAO1, CIAO3, CIBAR2, CILP2, CIMAP3, CISH, CLCN1, CLCN2, CLDN18, CLDN2, CLDN4, CLDN8, CLIC3, CLN3, CLN6, CLNS1A, CMTM3, CMTM4, CMTM6, CNGA3, CNOT4, CNPY4, CNTRL, COA5, COASY, COG6, COL11A1, COL17A1, COL6A1, COL6A6, COL8A1, COLGALT1, COMMD2, COMMD4, COMMD9, COPS7B, COPZ1, COQ10A, COQ2, COQ9, CORO2A, COX10, COX19, COX7A2L, CPEB3, CPLX3, CPM, CPSF2, CPT1B, CPTP, CRADD, CREB3L1, CRHR2, CRIP1, CRISP2, CRISP3, CRISPLD2, CRK, CRMP1, CRP, CS, CSDC2, CSF2, CSMD1, CSMD3, CSNK1D, CSNK1G3, CSRNP3, CST3, CSTF1, CTBP2, CTC1, CTDSPL2, CTNND1, CTNS, CTSC, CTSF, CTSK, CTSZ, CUEDC2, CUL4A, CWF19L1, CX3CR1, CXCL14, CYB561, CYB561A3, CYP1A1, CYP27A1, CYP2S1, CYP2U1, CYP3A5, CYP4V2, CYP8B1, CYSLTR2, CYTH4, D2HGDH, DAB2, DAGLB, DAP, DAPK3, DAZAP2, DAZL, DBF4, DBN1, DBNDD1, DBNL, DCAF11, DCDC2B, DCLK1, DCP1A, DCTN2, DDHD2, DDO, DDX10, DDX28, DDX31, DDX3X, DDX55, DDX6, DECR2, DEDD2, DEK, DENND2D, DEPDC5, DES, DGCR6L, DGKB, DHCR7, DHFR, DHX58, DIP2A, DIP2B, DIXDC1, DKK2, DKK3, DLG3, DLG5, DLX3, DLX4, DMBT1, DMP1, DNAH17, DNAJA2, DNAJC18, DNAJC30, DNAJC6, DNALI1, DOCK1, DOCK8, DOCK9, DOK4, DOLPP1, DPAGT1, DPCD, DPF2, DPH1, DPH2, DPH5, DPM2, DPT, DPYS, DPYSL2, DPYSL5, DRC4, DRD1, DRD2, DSC1, DTD1, DTNA, DTNB, DUS1L, DUS2, DUSP18, DUSP3, DUSP7, DYM, E2F4, E2F6, EBP, ECE2, ECSCR, ECT2, EEF1AKMT1, EFNA1, EFNA3, EFNA4, EGLN3, EHD2, EHD4, EI24, EIF2AK2, EIF3B, EIPR1, ELF3, ELL, ELMO1, ELMO3, ELOA, ELOVL5, EMCN, EMILIN2, EMX2, ENC1, ENDOV, ENO1, ENO3, ENSA, ENTPD6, ENTR1, EPB41L4B, EPHA1, EPHA4, EPHB1, EPO, EPS15L1, ERBB3, ERCC6L2, ERG, ERH, ERI3, ERLIN2, ERRFI1, ESS2, ETFDH, ETV5, EXO5, EXOC3, EXOC6, EXTL1, EXTL2, EYA3, EZH1, F11, F11R, F2RL2, F9, FAABTP, FADS2, FAF2, FAM117B, FAM124B, FAM135B, FAM151B, FAM162B, FAM167A, FAM168B, FAM20A, FAM216B, FAM228B, FAM234A, FARP1, FARSB, FAS, FBH1, FBLIM1, FBN2, FBXL12, FBXL16, FBXL17, FBXL3, FBXO10, FBXO2, FBXO36, FBXO7, FBXW5, FCGR3A, FCN2, FEM1A, FGD3, FGD5, FGF11, FGF18, FGF2, FILIP1, FKRP, FLCN, FLNB, FLNC, FLRT3, FMNL1, FMNL3, FMO2, FMOD, FMR1, FNBP1, FNTA, FOLH1, FOSB, FOSL2, FOXI1, FOXJ1, FPGT, FRMD4A, FRMD6, FRMD8, FSTL1, FSTL3, FTH1, FTO, FTSJ1, FUT1, FUZ, FXR2, FXYD1, FZD1, GABRB3, GABRP, GAL3ST1, GALE, GALNT15, GAS7, GATA2, GATA3, GATA5, GATAD2A, GATB, GBA2, GBP4, GCDH, GCK, GDAP1L1, GDE1, GDPD2, GDPD5, GFAP, GFER, GFM2, GGA1, GGCX, GGT7, GHR, GIMAP7, GINS1, GIT2, GJB2, GJB3, GJB4, GJC3, GLCE, GLOD4, GLRA1, GLTP, GLUL, GMEB2, GMIP, GNA15, GNAI2, GNAL, GNAO1, GNB3, GNG10, GNG4, GNG7, GNGT2, GNPDA1, GOLGA7B, GOLGB1, GOLPH3, GORASP2, GOSR2, GPAM, GPD1, GPD2, GPNMB, GPR17, GPR176, GPR52, GPR61, GPX7, GRAP, GRB10, GRHL1, GRINA, GRK1, GSPT1, GTF2H1, GTF3C2, GTPBP2, GUCY2D, GUCY2F, GYG1, H1-3, H1-4, H2BC21, HAAO, HABP2, HACD3, HAL, HAO2, HAUS2, HAUS5, HAVCR2, HBP1, HCFC1R1, HCFC2, HDGFL1, HEATR5B, HEBP2, HES5, HGS, HIF3A, HIPK1, HK1, HLCS, HMBS, HMG20A, HMG20B, HMGA1, HMGCR, HNRNPF, HNRNPH3, HNRNPUL1, HOMER3, HOOK2, HOXA10, HOXA11, HP, HPCAL1, HPCAL4, HPDL, HPN, HPS4, HSD11B2, HSD17B11, HSD17B13, HSD17B7, HSDL1, HSP90B1, HSPA4, HSPG2, HTATIP2, HTRA3, HTT, HYLS1, IARS1, ID2, IDO1, IFFO1, IFNAR1, IFNAR2, IFRD2, IFT38, IFT54, IGFBP4, IKBKG, IL10RB, IL16, IL17RB, IL2RA, IL33, IL36RN, ILDR1, ILDR2, IMPA2, ING2, INPP5B, INPP5D, INPP5K, INSL3, INTS11, INTS3, INTS9, INVS, IPO9, IQCE, IRAG1, IRAK1, IRAK4, IRF1, IRX2, ISCU, IST1, ITFG2, ITGA11, ITGA3, ITGA5, ITGA6, ITGB2, ITGB4, ITGB8, ITIH4, ITK, ITPKA, ITPKC, ITPR3, ITPRIP, IVD, JAM3, JARID2, JOSD1, JPH1, JPT1, KANK3, KANSL2, KATNIP, KBTBD2, KCNA2, KCNC4, KCNE4, KCNH3, KCNJ10, KCNJ11, KCNJ2, KCNMB1, KCNMB4, KCNN2, KCTD10, KCTD11, KCTD15, KCTD18, KCTD2, KCTD5, KCTD7, KDM3B, KEAP1, KHDC4, KHNYN, KIAA0753, KIF17, KIF18B, KIF20A, KIF24, KIF3B, KIF3C, KIT, KLF1, KLF10, KLF11, KLF8, KLHDC8B, KLHL13, KLHL18, KLHL2, KLHL21, KLHL29, KLHL33, KLHL40, KLK6, KLKB1, KMT5A, KMT5B, KPNA7, KREMEN1, KRT10, KRT34, KRT36, KRT74, KRT78, KRT8, KRT81, KXD1, L2HGDH, LAMA5, LAMP1, LAMTOR1, LAMTOR5, LAPTM4A, LAPTM5, LAT, LCK, LCORL, LDHA, LDLR, LENEP, LENG8, LEP, LEPROTL1, LHFPL2, LHFPL4, LHX3, LHX9, LIMD2, LIMK2, LIN7C, LIPA, LLGL1, LMAN2L, LMBR1, LMCD1, LMO4, LMO7, LNX1, LNX2, LOXL1, LOXL2, LRATD2, LRFN5, LRP10, LRRC23, LRRC45, LRRC47, LRRC8D, LRRK1, LRRTM3, LRSAM1, LSM12, LSP1, LSS, LTB4R, LTBP2, LTBP3, LTBR, LY6E, LY6H, LYPLA2, LYST, M6PR, MAB21L1, MACROH2A2, MAD2L1BP, MADD, MAF1, MAFG, MAN1A1, MAN2A2, MANBA, MAOB, MAP2K1, MAP3K11, MAP3K14, MAP3K6, MAP6D1, MAPK8IP2, MAPKAPK3, MAPKBP1, MAPRE3, MARCHF8, MARK2, MAT1A, MAT2A, MAVS, MBD5, MBLAC2, MBOAT7, MC1R, MC2R, MC4R, MCAT, MCC, MCEE, MCHR1, MCL1, MCM8, MDFIC, MEA1, MED13L, MED20, MED4, MEF2D, MEOX1, MESD, MEST, METTL21A, METTL21C, METTL9, MFAP3, MFGE8, MFSD6, MFSD8, MGAT4B, MGRN1, MGST1, MGST3, MIA3, MICALL1, MID1, MIEF1, MIER2, MIOX, MKLN1, MKS1, MLLT11, MLLT3, MLPH, MLST8, MLX, MME, MMP11, MMP25, MOB3A, MOB3C, MOB4, MOBP, MOCS1, MOGAT2, MON1B, MPP1, MPZ, MPZL1, MRAS, MRM1, MROH1, MRPL10, MRPL14, MRPL17, MRPL20, MRPL4, MRPL51, MRPL53, MRPL54, MRS2, MRTFB, MS4A7, MSANTD4, MSN, MST1R, MSTN, MTA2, MTARC1, MTERF4, MTFR1L, MTHFD2, MTIF3, MTMR3, MTMR4, MUC1, MUL1, MUSK, MUSTN1, MVD, MXRA8, MYADML2, MYBPH, MYD88, MYF5, MYL1, MYL3, MYL9, MYMK, MYO19, MYO1D, MYO9B, MYOC, MYOM3, MYOZ3, NAA15, NAALADL1, NAB2, NACC1, NADK, NAGLU, NAIP, NANOG, NAPA, NAPG, NAT14, NAT9, NCAN, NCBP1, NCKAP1L, NCOA5, NDE1, NDRG3, NDST1, NECAB2, NECTIN4, NEIL2, NELL2, NEURL2, NEURL4, NFE2L1, NFIC, NFKB1, NGFR, NGRN, NHERF4, NICN1, NIFK, NIN, NINJ1, NIT1, NKG7, NKIRAS1, NKIRAS2, NLGN2, NLGN3, NLRP5, NLRX1, NME3, NME7, NME8, NNAT, NOC3L, NOD2, NOP56, NOXA1, NPHP1, NPR1, NR1H2, NR2C2AP, NR2E1, NR4A1, NRIP3, NRSN2, NRXN2, NSUN6, NT5C2, NTF3, NTRK2, NUBP1, NUDC, NUDCD3, NUDT13, NUDT16L1, NUDT3, NUDT5, NUDT7, NUFIP2, NUP43, NUSAP1, NWD1, OAS2, OBI1, OCRL, ODAD4, ODC1, OGDH, OGFOD2, OGFR, OGT, OLFML1, OMA1, OPALIN, OPTC, ORAI2, ORAI3, ORC5, ORC6, OSBP2, OSBPL2, OSBPL5, OSBPL7, OTOS, OTUB2, OTULIN, OVOL1, OXLD1, OXNAD1, OXSR1, OXTR, P2RX3, P2RX4, P2RY10, P2RY12, P3H1, P3H4, P4HA3, P4HB, PAAF1, PACSIN2, PADI1, PAFAH1B2, PAIP1, PAK6, PAQR3, PAQR8, PAQR9, PARP16, PARP4, PATL1, PCDH8, PCDHGC3, PCGF2, PCGF3, PCMTD1, PCNA, PCOLCE2, PCP4L1, PCSK1, PDCD1, PDCD4, PDE1B, PDE2A, PDE4DIP, PDE6G, PDGFA, PDGFD, PDGFRA, PDIA4, PDK2, PDLIM3, PDLIM7, PDRG1, PDYN, PEF1, PEG10, PELO, PEMT, PEX10, PEX11A, PEX12, PEX14, PEX19, PEX5, PEX6, PFKFB2, PFKFB3, PFKFB4, PFN2, PGAM5, PGAP2, PGAP3, PGBD5, PGPEP1, PGRMC1, PGS1, PHACTR1, PHACTR3, PHACTR4, PHC2, PHETA2, PHF13, PHF19, PHKG1, PHKG2, PHOSPHO1, PHYHIP, PI16, PI4KB, PIAS4, PIEZO1, PIGN, PIGR, PIK3CG, PIK3R2, PIK3R6, PIM2, PIMREG, PIN1, PIP4P1, PIP5K1A, PISD, PITPNB, PKM, PLA2G15, PLA2G2F, PLA2G4D, PLA2G4F, PLA2R1, PLAAT1, PLAT, PLB1, PLBD2, PLCB3, PLCG1, PLCL2, PLEK2, PLEKHB2, PLEKHG3, PLEKHG5, PLET1, PLIN1, PLP1, PLPBP, PLPP2, PLXDC1, PLXDC2, PMPCA, PMVK, PNKD, PNMA1, PNMA2, PNMA8A, PNP, PNPLA1, PNPLA2, PODXL, POGK, POGLUT1, POLD4, POLR1A, POLR3A, POLR3D, POLR3H, POMK, POMP, PON1, PON3, POR, POU6F2, PPARGC1A, PPCDC, PPDPF, PPFIA4, PPFIBP1, PPFIBP2, PPIB, PPIC, PPIE, PPIL2, PPP1CC, PPP1R12C, PPP1R18, PPP1R1B, PPP1R3C, PPP1R8, PPP2R2C, PPP2R5A, PPP2R5B, PPP2R5C, PPP2R5D, PPT2, PPWD1, PRDM1, PRDM6, PRELP, PREX1, PRKCSH, PRKX, PRPF18, PRPF38A, PRR12, PRR15L, PRR3, PRRG2, PRUNE1, PRUNE2, PSD, PSEN1, PSMC3IP, PSME4, PSTPIP1, PTAFR, PTCD2, PTCD3, PTDSS1, PTGDR, PTGES2, PTK7, PTPN5, PTPN7, PTPN9, PTTG1IP, PUDP, PUS1, PUS7, PUSL1, PWP2, PXDC1, PYCR1, PYCR2, PYCR3, QRSL1, QSOX1, R3HDM4, RAB11FIP5, RAB15, RAB19, RAB22A, RAB26, RAB29, RAB37, RAB3IL1, RAB40C, RAB4B, RAB6A, RAB6B, RAB7A, RAB7B, RAB8B, RABEP1, RABGAP1, RABGAP1L, RABL2B, RAC2, RAD1, RAD18, RAD51, RAD51B, RAD52, RAD9B, RAI1, RALGAPB, RALY, RAMAC, RAMP3, RANBP10, RANBP3, RAP2A, RAP2B, RAP2C, RAPGEF2, RARA, RASSF2, RAX2, RB1, RBBP4, RBM14, RBM19, RBM27, RBMS1, RBMS2, RBMS3, RCC1L, RCCD1, RCE1, RCN2, RCN3, RCSD1, RCVRN, RECQL4, REEP1, REEP5, REEP6, RELT, RERG, RETSAT, REXO1, RFC2, RFC5, RFT1, RFX1, RFXANK, RGR, RGS1, RGS16, RGS19, RHOB, RHOD, RHOF, RHOG, RHOT2, RIC3, RIC8A, RILPL1, RIMKLB, RIMS2, RIN2, RIPK1, RIPK3, RIPOR3, RMND5B, RNASE1, RNF13, RNF144B, RNF145, RNF185, RNF19B, RNF20, RNF216, RNF217, RNF220, RNF31, RNF4, RNF5, RNPS1, ROBO4, ROCK1, RPAP3, RPH3A, RPL35, RPP14, RPS19BP1, RPS6KA1, RPS6KA4, RPS6KA5, RPUSD4, RRM2, RRN3, RRP36, RSPRY1, RSRP1, RTL8C, RUFY4, RUMY1, RXRB, RXRG, S100A3, S100B, S1PR2, S1PR3, SACK1D, SAE1, SAG, SALL2, SAMD14, SAP130, SAP18, SAP30L, SARM1, SARS2, SART1, SART3, SCAMP4, SCAMP5, SCARA3, SCARB1, SCARB2, SCLY, SCN2A, SCN4B, SCO1, SCRN1, SCRN2, SDCBP2, SDHAF2, SDR9C7, SEC24C, SECTM1, SEH1L, SELE, SELENON, SELENOS, SELP, SELPLG, SEMA4D, SEMA4F, SENP2, SERF2, SERPINA12, SERPINA5, SERPINB2, SERPINB6, SERTAD4, SETD6, SEZ6, SEZ6L2, SF3B4, SFRP1, SFRP5, SFXN3, SFXN4, SGCA, SGPL1, SGTA, SH2B3, SH2D3C, SH2D6, SH3BGRL, SH3BP4, SH3BP5L, SH3GL1, SHARPIN, SHC1, SHISA5, SHMT1, SIDT1, SIDT2, SIK2, SIRAL2, SIRPA, SIRT2, SIRT5, SIT1, SIX6, SKAP2, SLA, SLAMF1, SLC10A1, SLC11A1, SLC12A5, SLC13A2, SLC13A3, SLC13A4, SLC14A1, SLC16A6, SLC18A2, SLC19A3, SLC1A4, SLC20A1, SLC20A2, SLC22A3, SLC22A5, SLC22A7, SLC25A16, SLC25A17, SLC25A19, SLC25A24, SLC25A25, SLC25A29, SLC25A44, SLC26A11, SLC27A5, SLC28A1, SLC29A2, SLC2A1, SLC2A3, SLC2A5, SLC2A6, SLC31A2, SLC35A2, SLC35A3, SLC35A4, SLC35F5, SLC38A12, SLC38A3, SLC38A5, SLC38A7, SLC39A1, SLC39A3, SLC39A5, SLC39A7, SLC46A2, SLC47A2, SLC49A4, SLC4A3, SLC4A7, SLC52A1, SLC52A3, SLC5A10, SLC5A6, SLC6A11, SLC6A7, SLC75A1, SLC7A6, SLC7A6OS, SLC7A7, SLC9A6, SLCO1A2, SLCO2B1, SLMAP, SMAD4, SMAD5, SMAGP, SMG5, SMG9, SMIM1, SMUG1, SMYD1, SMYD5, SNAI1, SNAP23, SNAP47, SNCAIP, SNCG, SNED1, SNF8, SNN, SNRPD1, SNTA1, SNUPN, SNX11, SNX12, SNX20, SOCS2, SON, SORL1, SOX10, SP140L, SP2, SP7, SPARC, SPART, SPATS2, SPEN, SPI1, SPIDR, SPIN1, SPINT1, SPMIP8, SPOCK2, SPON1, SPR, SPSB1, SPSB4, SRD5A1, SRF, SRP72, SSBP2, ST6GAL2, ST7, STAP1, STAR, STAT3, STAT4, STIM1, STING1, STK33, STMN3, STN1, STON1, STRAP, STX18, STX1A, STX1B, STXBP1, STYK1, SULF2, SUMO3, SUOX, SV2A, SWI5, SYAP1, SYNC, SYNDIG1, SYNDIG1L, SYNGR2, SYNGR3, SYT5, TAF9, TAL1, TAMALIN, TAPBP, TARBP2, TAX1BP3, TBC1D1, TBC1D10C, TBC1D14, TBC1D17, TBC1D5, TBC1D9B, TBX21, TCAF1, TCF20, TCF7, TCN2, TCTA, TCTN1, TEAD2, TEAD3, TECTB, TEK, TERF2, TESK1, TESPA1, TEX261, TFAP2C, TFDP2, TFE3, TFPI2, TGFBRAP1, TGM2, THAP4, THBD, THBS1, THEM6, THG1L, THNSL2, THTPA, THY1, TICAM2, TIMCC, TIPE1, TLCD1, TLCD2, TLE2, TLK1, TM6SF1, TM6SF2, TM7SF3, TM9SF3, TMBIM1, TMED4, TMED6, TMEM106A, TMEM107, TMEM119, TMEM125, TMEM129, TMEM139, TMEM140, TMEM141, TMEM150A, TMEM161A, TMEM170A, TMEM184B, TMEM192, TMEM216, TMEM218, TMEM220, TMEM223, TMEM231, TMEM43, TMEM45B, TMEM51, TMEM52, TMEM59L, TMEM63A, TMEM97, TMEM98, TMOD2, TMPRSS2, TMPRSS4, TMX3, TNFAIP1, TNFSF18, TNIP1, TNK1, TNK2, TOB2, TOM1L1, TOMM34, TOP3A, TOR3A, TP53RK, TPD52L1, TPM4, TRAF5, TRAM2, TRAP1, TRAPPC1, TRAPPC11, TRAPPC12, TRAPPC6A, TRAPPC9, TRARG1, TRIB1, TRIB2, TRIM2, TRIM21, TRIM32, TRIM63, TRIM9, TRMT10B, TRMT13, TRMT2A, TRMT5, TRPM2, TRPS1, TRPV4, TRPV6, TSEN2, TSEN54, TSKU, TSPAN1, TSPAN11, TSPAN14, TSPAN17, TSPAN3, TSPOAP1, TSPYL1, TSPYL4, TTC19, TTC39C, TTC5, TTC9, TTC9C, TTI1, TTLL11, TTLL12, TTPAL, TTYH2, TUBGCP4, TULP3, TUT7, TVP23B, TXNRD1, U2AF1L4, UAP1, UBA5, UBAC2, UBE2A, UBE2B, UBE2D4, UBE2M, UBE2Z, UBL4B, UBOX5, UBQLN3, UBR7, UBTD1, UBXN2A, UCK1, UCP3, UFC1, UGT1A1, ULK1, ULK3, UNC13B, UNC13D, UNC5B, UNC5C, UQCC4, UROS, USF1, USP11, USP12, USP18, USP19, USP21, USP25, USP39, UTP11, UTP18, VAMP1, VAPB, VASN, VASP, VAT1L, VGLL4, VIPR1, VKORC1, VMA22, VPS11, VPS18, VPS26B, VPS26C, VPS36, VSIG1, VSTM1, VSTM2A, VSTM2L, VWA1, VWA3B, WARS1, WASF2, WBP1, WDFY4, WDR38, WDR44, WDR45B, WDR48, WDR55, WFIKKN2, WIPF3, WIZ, WSCD1, WWTR1, XIRP1, XPNPEP1, YARS1, YEATS2, YIPF2, YIPF6, YPEL1, YTHDF1, ZBTB44, ZBTB48, ZBTB9, ZC3H10, ZC3HC1, ZCCHC17, ZCCHC24, ZCCHC3, ZDHHC13, ZDHHC21, ZFAND1, ZFAND2A, ZFAND2B, ZFAND3, ZFX, ZFYVE19, ZFYVE21, ZFYVE27, ZMAT2, ZMAT4, ZMYM3, ZMYM6, ZMYND11, ZMYND8, ZNF148, ZNF174, ZNF177, ZNF19, ZNF200, ZNF205, ZNF226, ZNF236, ZNF304, ZNF34, ZNF346, ZNF395, ZNF408, ZNF500, ZNF502, ZNF512, ZNF526, ZNF547, ZNF576, ZNF608, ZNF677, ZNF706, ZNF710, ZNF740, ZNF750, ZNF76, ZNF777, ZNF821, ZNF829, ZNRF2, ZSCAN12, ZSCAN2, ZSWIM8, ZXDC, ZYG11B

Column: pone.0249406.s001.xlsx-6526-Unnamed_2
Genes (1805): AACS, AADAT, ABAT, ABCA4, ABCB8, ABCC5, ABCD3, ABCD4, ABHD17C, ACAA1, ACAA2, ACE2, ACER1, ACOT11, ACOT7, ACP3, ACSBG1, ACSF3, ACTN2, ACTR1A, ACVR2A, ACVRL1, ADAMTS15, ADCY6, ADCY7, ADD2, ADGRB2, ADGRD1, ADGRL3, ADIPOR2, AFM, AFTPH, AGGF1, AGPAT1, AGPAT5, AIFM2, AJUBA, AK2, AK3, AK4, AK5, AKAP10, AKIRIN1, ALAS1, ALDH18A1, ALDH3A2, ALDH3B1, ALDH5A1, ALDH7A1, ALDH9A1, ALG11, ALG14, ALKBH1, ALKBH2, ALKBH4, ALPK1, AMACR, AMD1, AMIGO1, ANAPC11, ANGPTL2, ANKFY1, ANKIB1, ANKMY2, ANKRA2, ANKRD10, ANKRD16, ANKRD26, ANKRD27, ANKRD40, ANKRD42, ANKRD55, ANXA11, ANXA5, AOC3, AOX1, AP3M1, AP3S2, APC, APOL3, APOLD1, AQP1, AQP2, AQP3, AQP4, ARCN1, ARF1, ARFGAP3, ARFGEF1, ARFIP1, ARG1, ARG2, ARHGAP1, ARHGDIB, ARHGEF19, ARHGEF2, ARIH1, ARL2, ARL6IP4, ARMC1, ARPC3, ARPP19, ARPP21, ARRDC2, ARRDC4, ARSB, ART1, ARV1, ASAP1, ASAP2, ASB16, ASB3, ASB6, ASCC2, ASCC3, ASF1B, ASH1L, ASPA, ATAT1, ATF7, ATG13, ATN1, ATP1B4, ATP2A2, ATP2B3, ATP4A, ATP5F1D, ATP6AP2, ATP6V0E2, ATP6V1B1, ATP6V1D, ATP6V1E1, ATP8B2, ATP8B3, ATXN2L, AVEN, AZIN1, B4GALNT3, B4GALT1, B4GALT6, BAALC, BACE1, BAG2, BAG4, BAMBI, BANK1, BAZ1B, BCAP29, BCAT1, BCL10, BCL2L13, BCL2L2, BCL7B, BDH2, BET1, BET1L, BFAR, BHMT, BIN3, BIRC5, BLOC1S6, BNIP3, BNIP3L, BOD1L1, BORCS8, BRAF, BTBD10, BTBD8, BTC, BTRC, C17orf75, C1QB, C1QTNF3, C3AR1, C5AR2, C5orf63, C6orf89, C9, CA13, CABYR, CACNB3, CAD, CALB1, CALCRL, CALD1, CALHM4, CAMKV, CAMSAP2, CANX, CAP2, CAPN11, CAPN3, CAPN6, CAPN8, CARS2, CASC3, CASKIN2, CASP8, CASP9, CAST, CAV3, CAVIN1, CAVIN2, CBR4, CCDC117, CCDC146, CCDC183, CCDC3, CCDC71, CCDC8, CCDC91, CCDC97, CCKAR, CCKBR, CCL25, CCN5, CCNC, CCNDBP1, CCNG1, CCNT2, CCR4, CCR9, CCT4, CD14, CD22, CD300LG, CD320, CD46, CD47, CD58, CD99L2, CDC16, CDC26, CDC27, CDC42BPA, CDC42BPG, CDC42EP1, CDCA7, CDCA7L, CDCA8, CDH2, CDH23, CDIPT, CDK11B, CDK16, CDK18, CDK20, CDK7, CDKN1A, CDKN1B, CDKN2AIP, CDKN2B, CDON, CDR2, CDS2, CEACAM19, CELF3, CENPC, CENPI, CENPK, CENPL, CENPO, CEP250, CEP350, CFAP100, CFAP97, CGGBP1, CGN, CHCHD4, CHD1, CHD2, CHD4, CHI3L1, CHIC2, CHMP1A, CHMP2B, CHMP7, CHN2, CHRDL1, CHRNA1, CHST12, CHST14, CHST2, CHST7, CHURC1, CIAO1, CIAPIN1, CIDEA, CIDEB, CILK1, CIPC, CIRBP, CISH, CITED2, CKAP2L, CLDN12, CLDN18, CLDN2, CLEC2L, CLGN, CLIC3, CLTRN, CMC1, CMTM4, CMTM6, CNIH4, CNKSR3, CNOT6, CNOT9, CNP, CNR2, COG6, COL17A1, COL2A1, COL6A2, COL6A6, COL9A3, COLEC12, COMMD10, COMMD2, COMMD8, COMMD9, COPB1, COPS7B, CORO2A, CORO6, COX8A, CPEB4, CPM, CPNE3, CPNE8, CPOX, CPTP, CRCT1, CREB3L2, CRIPTO, CRISP3, CRISPLD2, CRK, CRLS1, CRMP1, CRP, CRYBA4, CS, CSDC2, CSDE1, CSE1L, CSN1S1, CSNK1G3, CSRP3, CTDSPL2, CTNS, CTSB, CTSD, CTSK, CTTNBP2NL, CUEDC1, CUEDC2, CX3CR1, CXCL12, CXCL2, CXCL8, CXCR2, CXXC5, CYB5R1, CYB5R3, CYB5R5, CYBB, CYGB, CYLD, CYP1A1, CYP26A1, CYP27B1, CYP2S1, CYP39A1, CYP3A5, CYTH4, CYTIP, DAB2, DAGLB, DAPK3, DAZL, DBN1, DBNL, DBT, DBX1, DCK, DCLK3, DCP1A, DCPS, DCUN1D4, DCXR, DDIT4, DDIT4L, DDN, DDX10, DDX6, DECR1, DECR2, DELE1, DENND2C, DENND4C, DES, DGKA, DGKE, DHCR7, DHX38, DHX40, DHX57, DHX9, DIP2B, DKC1, DKK2, DLG1, DLG5, DLGAP3, DLX4, DMP1, DMTN, DNAAF11, DNAH9, DNAI3, DNAJA1, DNAJB1, DNAJB2, DNAJC13, DNAJC16, DNAJC18, DNAJC22, DNAJC5B, DNAJC6, DNASE1, DNASE1L2, DNMBP, DNTT, DOCK9, DOK4, DOLPP1, DONSON, DPEP1, DPF1, DPH2, DPH5, DPH6, DPP9, DPYSL2, DPYSL5, DR1, DRC1, DRC4, DRG2, DSCC1, DSE, DSG1, DSG2, DSTYK, DTNB, DTNBP1, DTX3L, DUS1L, DUSP3, E2F4, E2F6, EDEM1, EDEM2, EDNRA, EDRF1, EEF2, EFHD1, EFHD2, EFNA2, EGFR, EID1, EID2, EIF2AK1, EIF2B1, EIF2S1, EIF4EBP2, EIF4H, ELAVL1, ELAVL4, ELMO2, ELMOD2, ELOA, EMC8, EMX2, ENC1, ENDOV, ENOPH1, ENOX1, ENPP2, ENTPD1, ENTR1, EOGT, EPAS1, EPCAM, EPM2A, ERAP2, ERCC5, ERCC6L2, ERG, ERGIC1, ERI1, ERLIN1, ERLIN2, ERMP1, ESRRA, EVI5L, EXO5, EXTL1, EYA2, FADS2, FAM107B, FAM120B, FAM13A, FAM151B, FAM162B, FAM167A, FAM168B, FAM185A, FAM3C, FANCD2, FANK1, FARP1, FATE1, FBH1, FBLIM1, FBXL14, FBXL16, FBXL8, FBXO10, FBXO2, FBXO3, FBXO36, FBXW2, FBXW4, FCHSD1, FDFT1, FECH, FEM1A, FGB, FGD5, FGF16, FGF2, FHAD1, FHL1, FIBIN, FKBP8, FKRP, FLRT3, FMOD, FN1, FNBP1L, FNDC1, FNDC4, FOCAD, FOXJ2, FOXP1, FOXRED2, FRMD6, FRMD8, FTO, FUT1, FUT8, FZD1, GAB1, GAB3, GABARAPL1, GABRA1, GABRB3, GAD1, GALK2, GALM, GALNT17, GAPT, GART, GAS2, GAS7, GATD1, GBP4, GCA, GCAT, GCG, GCK, GDAP1, GDE1, GDI2, GDPD2, GFAP, GFOD2, GFRA1, GGH, GINS1, GINS3, GINS4, GIPC2, GJB2, GJB6, GJC2, GLA, GLCE, GLDC, GLI1, GLO1, GLRA2, GLUD1, GLYR1, GMEB2, GNA11, GNA12, GNA15, GNAI1, GNAI2, GNAL, GNAO1, GNAT2, GNB1, GNB5, GNMT, GNS, GOLGA1, GOLGA7, GOLGA7B, GOLM2, GOLPH3, GOLT1B, GON4L, GORASP2, GOSR2, GOT2, GPAM, GPATCH3, GPD2, GPHN, GPM6B, GPN1, GPN2, GPR143, GPR17, GPR68, GPR85, GPRC5A, GPT, GPX5, GPX8, GRAMD1A, GRAMD1C, GRB10, GRIA2, GRK6, GRM7, GRPEL2, GSG1L, GSKIP, GSTA4, GTF3C6, GUCA1B, GUCY2D, GUCY2F, GYPB, GZF1, H1-3, H2AC25, H2BC21, H3-3A, H3-5, HABP4, HACD4, HACE1, HADHB, HAPLN1, HARBI1, HASPIN, HAUS2, HDAC7, HEG1, HELLS, HEMK1, HEPACAM, HEPHL1, HERC3, HES5, HHEX, HINT3, HK1, HLA-DOA, HLA-DQA1, HLCS, HM13, HMG20A, HMGXB4, HNF1A, HNMT, HNRNPA1, HNRNPA3, HNRNPDL, HOMER1, HOMER2, HOMER3, HOOK2, HOXA4, HOXB4, HOXB9, HPCAL4, HPN, HPS1, HPS3, HR, HS3ST5, HSD17B12, HSD17B14, HSD17B7, HSD3B7, HSPA4, HSPB2, HSPB8, HTT, HUS1, HYKK, IFIT3, IFIT5, IFNAR1, IFRD2, IFT57, IGF1R, IGF2BP3, IGFBP7, IHH, IL16, IL17RB, IL1RAP, IL22RA1, IL2RA, IL36RN, IL37, ILDR2, ILF3, IMPA1, IMPDH1, INA, ING4, INPP5B, INSIG1, INTS7, INTS9, IPO5, IQCE, IQCK, IRAK4, IRF5, IRF9, IRX2, ISCA2, ISOC2, ISX, ITFG1, ITGA6, ITGB1, ITSN2, IVD, JAK1, JAM2, JAM3, JCHAIN, JOSD1, JPH3, KANK4, KANSL1, KATNIP, KBTBD12, KCNA2, KCNA4, KCNJ10, KCNJ11, KCNJ2, KCNMB1, KCTD10, KCTD15, KCTD18, KCTD2, KCTD20, KCTD5, KCTD6, KCTD9, KDELR3, KDM3A, KDM3B, KDM5C, KDSR, KERA, KHNYN, KIAA1143, KIF16B, KIF24, KIF3B, KIF3C, KIF5B, KIF9, KIT, KLF11, KLF12, KLF5, KLF7, KLHDC1, KLHL18, KLHL2, KLHL33, KLHL36, KLK6, KMT2A, KMT5A, KNOP1, KPNA1, KRI1, KRR1, KRT26, KRT31, KRT33A, KRT72, KRT80, KRT82, LAMC1, LAMP2, LAMP5, LAMTOR3, LANCL1, LAS1L, LCORL, LCP1, LDHB, LEF1, LEPROT, LHFPL2, LHFPL4, LIMA1, LIMCH1, LIMD2, LIN7C, LIX1, LLGL1, LLGL2, LNP1, LOX, LPP, LPXN, LRATD2, LRIF1, LRP10, LRRC20, LRRC47, LRRC63, LRRC69, LRRC71, LRRK1, LSM14A, LSP1, LUC7L2, LURAP1L, LXN, LY6G5B, LY6G6F, LYG2, LYPD1, LYPLA1, LYPLA2, LYST, LZTS3, M6PR, MACO1, MAD2L1BP, MAGI3, MAL2, MALL, MANBA, MAOB, MAP2K4, MAP4K5, MAP6, MAPK14, MAPK7, MAPK8, MARCHF3, MARCHF5, MARCHF8, MARK2, MASP2, MAT2B, MAVS, MBD3L1, MBLAC2, MBP, MC1R, MCAM, MCAT, MCC, MCL1, MCOLN2, MCUB, MDFIC, MED13L, MED20, MED26, MED4, MEI1, MEOX1, MEOX2, MERTK, MESD, MEST, METAP1, METTL15, MFAP3, MGAT5B, MIA3, MICU1, MID1, MID1IP1, MIEF1, MIER1, MINAR2, MINPP1, MLLT11, MLPH, MMP16, MOB4, MOBP, MOCS1, MOK, MON1B, MPHOSPH8, MPP7, MPV17L, MPZL3, MRAS, MRPL54, MRPL57, MRPS2, MRPS9, MRS2, MRTFB, MSL3, MSX1, MTA2, MTCH2, MTERF4, MTF1, MTMR10, MTMR2, MTMR3, MTMR6, MTRF1L, MTTP, MYADML2, MYBL2, MYBPHL, MYCBP2, MYD88, MYL1, MYL4, MYL6, MYO15B, MYO19, MYO1D, NAA15, NAA20, NAA50, NAB1, NACC1, NAIF1, NAP1L5, NARS1, NAT1, NBEAL1, NCAN, NCBP1, NCF2, NCK2, NCOA7, NDE1, NDP, NDRG4, NDUFAF1, NDUFB9, NECTIN4, NEDD9, NEK1, NEU3, NEURL4, NFIA, NFIC, NFKB1, NFKBIE, NFYA, NHERF4, NHLRC2, NIPSNAP1, NKIRAS1, NKX2-3, NLK, NLRP9, NMNAT2, NMRAL1, NNAT, NNT, NOD1, NOL4, NOL6, NOP14, NPC1, NPEPPS, NPNT, NPR1, NPTX2, NQO1, NR0B1, NR4A2, NRAS, NRSN1, NSD3, NSL1, NSUN2, NT5C2, NT5M, NTF3, NTN4, NUCKS1, NUDT12, NUDT21, NUDT4, NUDT5, NUDT7, NUMBL, OAZ2, OBSL1, OCRL, ODAD3, OGFOD2, OGT, OLFML1, OMA1, ORC6, OSTM1, OSTN, OTOP3, OTUB2, OTUD4, OVOL2, OXTR, P2RX4, P4HA2, P4HTM, PABPN1, PACC1, PACSIN2, PADI1, PAFAH1B2, PALB2, PALM2AKAP2, PAM, PAQR4, PAQR8, PARD6G, PARP11, PARP12, PARP16, PATL1, PATZ1, PAX5, PBK, PCDH18, PCDH8, PCF11, PCGF5, PCMTD1, PCMTD2, PCP4L1, PCSK1, PCSK1N, PCSK7, PCYOX1L, PCYT2, PDE4B, PDE4DIP, PDE8B, PDGFB, PDGFRB, PDHA1, PDK1, PDK4, PDLIM3, PDP1, PDSS1, PDXK, PDZD8, PDZD9, PEA15, PEAR1, PELI1, PEX11A, PEX13, PEX26, PEX5, PFKFB2, PGAM1, PGAP4, PGM2, PGM2L1, PHACTR4, PHF11, PHF2, PHKG1, PHYHIP, PI16, PI4K2A, PIAS3, PID1, PIGH, PIGL, PIGS, PIK3C3, PIK3CG, PIK3IP1, PIN1, PISD, PKIB, PKLR, PKN3, PKNOX1, PLA2G15, PLA2G2F, PLA2G4D, PLAC9, PLCXD3, PLEKHA3, PLEKHA6, PLEKHB2, PLEKHG4, PLEKHG5, PLEKHM2, PLEKHO2, PLIN1, PLK2, PLPBP, PLPP6, PLS1, PLSCR4, PLTP, PLXDC1, PLXDC2, PMM2, PNKD, PNMA2, PNMA8A, PNPLA1, PNPLA4, POGK, POGLUT1, POLD3, POLDIP2, POLE3, POLK, POLR1A, POLR1B, POLR1F, POLR2C, POLR3A, POLR3D, POLR3GL, PON1, PON3, POU2AF1, PPCDC, PPEF1, PPFIA3, PPFIBP1, PPIC, PPIE, PPIL4, PPIP5K2, PPM1H, PPP1CA, PPP1CB, PPP1CC, PPP1R11, PPP1R16B, PPP1R1A, PPP1R2, PPP2R1A, PPP2R2A, PPP2R2C, PPP2R5A, PPP2R5B, PPP2R5C, PPP6R3, PRAME, PRDM1, PRDM6, PRDM8, PRDM9, PRDX2, PRDX3, PRELID1, PRELP, PRG4, PRKAA1, PRKACB, PRKAR1A, PRKAR2B, PRKDC, PRND, PRNP, PRPF18, PRRT1, PRSS35, PRXL2A, PSMA2, PSPC1, PTAFR, PTDSS1, PTGER2, PTGER4, PTK2, PTMS, PTPN7, PTPRC, PTPRG, PXMP4, PYCR2, PYM1, RAB28, RAB29, RAB2A, RAB2B, RAB36, RAB39B, RAB3GAP2, RAB4A, RAB5A, RAB6A, RAB7A, RAB8A, RAB8B, RABEP1, RAD1, RAD23B, RAD51, RAD51D, RAD9A, RALB, RALGAPB, RALY, RAMP3, RANBP10, RANBP3, RAP1B, RAPGEF2, RARA, RASEF, RASGRP1, RASSF5, RB1, RBBP9, RBL2, RBM14, RBM27, RBM42, RCBTB2, RCL1, RCSD1, REEP3, REEP5, RELCH, RELL2, RERG, RETREG2, RFC2, RFC5, RFFL, RFK, RGS1, RGS7BP, RHBDD3, RHOH, RHOQ, RHOU, RHPN2, RIC8A, RICTOR, RILPL2, RIMS2, RIN1, RIOK3, RIPOR1, RMND1, RMND5A, RND2, RND3, RNF114, RNF13, RNF135, RNF144B, RNF168, RNF186, RNF207, RNF6, ROBO4, RP2, RPA1, RPAP2, RPE65, RPGRIP1L, RPH3A, RPL15, RPL21, RPL37A, RPRD1B, RPS26, RRN3, RTF1, RTN4, RUNDC3B, S1PR1, S1PR2, S1PR3, SAC3D1, SAE1, SALL2, SAMD3, SAMSN1, SAP18, SARNP, SATB1, SBDS, SBSPON, SCAMP2, SCARA5, SCFD2, SCN2A, SCN4B, SCNN1G, SCO1, SCP2, SCRN1, SCUBE1, SCUBE2, SDAD1, SDCBP, SDF2, SDHAF3, SDR16C5, SEC16B, SEC22B, SEC23A, SEC31B, SELE, SELENON, SELENOS, SEMA4F, SEPTIN10, SEPTIN3, SEPTIN7, SERAC1, SERP1, SERPIND1, SERPINH1, SESN1, SETD6, SETD9, SETMAR, SF3B1, SFRP1, SFRP2, SFRP4, SFTPA1, SGCB, SGK3, SGO1, SGPP1, SH2B1, SH3BP5L, SH3GL2, SH3RF3, SHISA2, SHMT1, SHPRH, SHTN1, SIAE, SIAH1, SIAH2, SINHCAF, SIPA1, SIRAL2, SIRPA, SIRPB1, SIRT1, SLA2, SLC11A1, SLC12A1, SLC13A3, SLC14A1, SLC16A13, SLC17A9, SLC19A3, SLC1A1, SLC1A3, SLC1A4, SLC25A1, SLC25A15, SLC25A19, SLC25A26, SLC25A34, SLC25A44, SLC25A48, SLC25A51, SLC26A11, SLC26A3, SLC27A4, SLC28A3, SLC2A11, SLC30A7, SLC35A3, SLC35A5, SLC35B2, SLC35E2B, SLC37A3, SLC38A12, SLC38A2, SLC38A3, SLC39A14, SLC46A2, SLC48A1, SLC5A12, SLC66A3, SLC6A1, SLC6A7, SLC71A1, SLC7A14, SLC7A6, SLC7A6OS, SLC9A6, SLC9A9, SLMAP, SMAD2, SMARCE1, SMG1, SMG7, SMG8, SMTNL2, SMYD1, SNAP23, SNAP25, SNAP47, SNCA, SNTB1, SNUPN, SNX12, SNX17, SNX24, SNX5, SNX9, SORL1, SOX13, SOX15, SOX5, SP140L, SP7, SPAG11B, SPAG7, SPAG9, SPATA7, SPDL1, SPG11, SPIN1, SPOCK2, SPR, SPRY4, SPSB1, SPSB4, SPTBN1, SQLE, SRGN, SRSF2, SRSF4, SS18, SSBP2, SSH3, SSR1, ST13, ST14, ST3GAL6, ST6GALNAC1, ST7, ST8SIA4, ST8SIA6, STAP1, STARD13, STARD7, STAT1, STIMATE, STK26, STK38, STK38L, STK39, STMN1, STMN4, STMP1, STPG1, STRAP, STRIP1, STX18, STX4, STX7, SULT4A1, SUMF2, SUMO3, SUSD3, SV2A, SWSAP1, SYAP1, SYCE2, SYDE2, SYNE1, SYNPR, SYP, SYPL1, SYT13, SYT4, TAC1, TADA2A, TAF13, TAF1C, TAF8, TAL1, TAMALIN, TAPBPL, TARBP1, TARS3, TATDN3, TAX1BP3, TBC1D20, TBC1D9B, TBCC, TBX18, TBXA2R, TCEAL1, TCEANC2, TCF12, TCHP, TCL1B, TCP11L2, TCTA, TDG, TDP2, TEAD3, TECPR2, TENT4A, TENT5B, TENT5D, TERF1, TERF2, TEX261, TEX9, TF, TFCP2, TFDP1, TFE3, TGFBR2, THAP5, THAP6, THEMIS, THG1L, THOC6, THSD4, THSD7A, THTPA, THUMPD2, TIA1, TIAM1, TICAM2, TIMM10, TIMP1, TIPE1, TK1, TLCD5, TLE3, TLE5, TLNRD1, TLR10, TLR2, TM9SF4, TMBIM6, TMC6, TMCC1, TMCC3, TMED9, TMEM101, TMEM106A, TMEM117, TMEM128, TMEM138, TMEM144, TMEM161A, TMEM170A, TMEM171, TMEM178A, TMEM204, TMEM213, TMEM214, TMEM215, TMEM220, TMEM231, TMEM25, TMEM278, TMEM35A, TMEM41A, TMEM43, TMEM45A, TMEM51, TMEM64, TMEM68, TMEM86A, TMEM87A, TMEM9B, TMOD1, TMPRSS2, TMTC1, TMTC4, TNC, TNFAIP1, TNFSF18, TNS4, TOLLIP, TOM1L1, TOMM20, TOMM34, TOR1AIP2, TOX4, TP53I3, TPD52L1, TRAF5, TRAPPC11, TRARG1, TRAT1, TRDMT1, TRIB3, TRIM11, TRIM2, TRIM55, TRIO, TRIT1, TRMT10A, TRMT112, TRMT5, TRPM7, TRPV4, TRUB2, TSC22D1, TSLIG3A, TSNAX, TSPAN12, TSPAN13, TSPAN7, TSPYL4, TTC9C, TTLL11, TTYH2, TUBAL3, TUBG2, TXNDC15, TXNIP, TXNL4A, TYW2, UACA, UBA6, UBE2N, UBE2V1, UBE3A, UBE3C, UBE4B, UBL3, UBOX5, UBQLN3, UBR5, UCK1, UCP2, ULK2, UNC13B, UNC13D, UPK1B, UPK3B, UPP2, URB1, URGCP, USH2A, USP10, USP16, USP20, USP28, USP33, USP46, USP48, USP53, USP6NL, UTP11, UTP6, VAMP3, VASP, VCL, VIPR1, VKORC1, VMA21, VMA22, VNN2, VPS29, VPS41, VPS50, VPS53, VPS54, VTA1, VTI1A, VWA3B, WASF2, WASF3, WASL, WBP2NL, WDFY1, WDFY3, WDR17, WDR4, WDR43, WDR48, WDR55, WDR81, WFIKKN2, WIPF1, WIPF3, WNT2, WNT3A, WRNIP1, WTAP, WWP2, XBP1, XIRP1, XPO1, XPO7, XRCC6, XRN2, YAF2, YARS2, YEATS2, YIPF5, YIPF6, YTHDC1, YTHDF1, YTHDF3, YWHAB, YWHAQ, YWHAZ, ZBTB21, ZBTB44, ZBTB9, ZC3H7A, ZC3H8, ZC3HAV1, ZC4H2, ZDHHC3, ZFAND1, ZFP36L1, ZFX, ZFYVE16, ZGPAT, ZMAT3, ZMAT4, ZMYM6, ZMYND11, ZNF148, ZNF177, ZNF2, ZNF200, ZNF226, ZNF286A, ZNF3, ZNF34, ZNF341, ZNF346, ZNF362, ZNF382, ZNF408, ZNF410, ZNF483, ZNF566, ZNF583, ZNF677, ZNF688, ZNF706, ZNF75A, ZNF784, ZPBP2, ZSCAN12, ZSCAN21, ZSWIM1, ZSWIM7, ZYG11B, ZYX, ZZZ3
